Paper: PMC9352656 (part 1 of 2)
Source: Rummagene, which extracts columns of genes from supplementary tables. Genes are given as human symbols even where the study used another organism, and not in the table's order.

Column: 41598_2022_16457_MOESM2_ESM.xlsx-8hr_4_treatments-Gene_name
Caption: stimulation (P < 0.001, FDR 5%, FC ≥ 2; Fig. 1a–c and Supplementary Table **S2**)  Supplementary Table 2
Genes (1242): A4GALT, AAGAB, ABAT, ABCA2, ABCC5, ABCD4, ABCG2, ABHD11, ABHD8, ABI1, ABI3, ABLIM1, ACAT2, ACHE, ACOD1, ACSL1, ACTN1, ADA2, ADAM17, ADAM19, ADAM22, ADAMTS1, ADAMTS10, ADAMTSL4, ADAP1, ADAP2, ADCY7, ADGRA3, ADGRB2, ADGRE1, ADGRE2, ADGRF5, ADGRG5, ADGRL1, ADGRV1, ADORA2A, ADORA3, ADRB2, AGAP1, AGAP3, AGPAT2, AHDC1, AHNAK, AKAP7, AKIRIN2, AKR1E2, ALAD, ALAS1, ALDH1A2, ALDH3B1, ALDH9A1, ALDOC, ALOX15B, ALOX5AP, ALPK2, ALPL, AMPD3, ANKRD13B, ANKRD22, ANKRD44, ANKRD6, ANKRD9, ANKS6, ANO8, ANPEP, ANXA1, ANXA5, AP5B1, APBA1, APBB2, APOBR, APPL2, AQP9, ARAP1, ARAP2, ARAP3, ARFGEF3, ARHGAP12, ARHGAP18, ARHGAP20, ARHGAP23, ARHGAP31, ARHGAP4, ARHGAP45, ARHGAP6, ARHGDIB, ARHGEF10L, ARID3A, ARL4C, ARMC9, ARNT2, ARSG, ARVCF, ASPHD2, ASPRV1, ATF3, ATOSB, ATP10A, ATP10D, ATP11A, ATP13A2, ATP13A4, ATP1B1, ATP2A3, ATP2B1, ATP2B4, ATP2C2, ATP8B1, ATP8B4, AUTS2, AXIN2, AXL, B4GALT2, B4GALT6, BANK1, BATF3, BCAR3, BCAT1, BCL3, BCL6, BDH1, BEGAIN, BEND3, BGN, BIN1, BIRC3, BMP1, BNC2, BNIP3, BTBD2, BTG2, BTLA, BZW2, C1QA, C1QB, C1QC, C1R, C1RL, C2, C3, C3AR1, CACNB4, CALD1, CALML4, CALML6, CAMK1, CAMKK1, CAMTA2, CAPN2, CAPN5, CAPS2, CARD9, CARMIL1, CASP4, CASP7, CASS4, CAT, CATSPERG, CBFA2T3, CBLB, CBX2, CBX8, CCDC136, CCDC141, CCDC146, CCDC88C, CCL20, CCL3, CCL4, CCL5, CCL7, CCL8, CCR1, CCR2, CCR3, CCR5, CD101, CD109, CD163, CD180, CD244, CD274, CD2AP, CD300E, CD300LG, CD36, CD40, CD40LG, CD44, CD47, CD48, CD53, CD70, CD72, CD80, CD82, CD83, CD86, CD9, CDA, CDCP1, CDH2, CDH23, CDYL2, CEBPB, CEBPE, CELF2, CELSR2, CEMIP2, CEP164, CFAP36, CFLAR, CHI3L1, CHN2, CHST11, CIART, CILK1, CITED2, CLCN4, CLEC4D, CLEC7A, CLIC2, CLIC5, CLN8, CNNM1, CNNM3, CNOT12, CNRIP1, COL16A1, COL6A1, COLEC12, CORO2A, CORO6, CPEB2, CPVL, CREBL2, CREG1, CRIM1, CRLF2, CRYL1, CSF1, CSF1R, CSF2RA, CSF2RB, CSF3, CSGALNACT1, CSPG4, CSRNP1, CSRP1, CTSB, CTSD, CTTNBP2NL, CUBN, CUEDC1, CX3CR1, CXADR, CXCL10, CXCL13, CXCL16, CXCL8, CXCR4, CYB561A3, CYFIP2, CYLD, CYP26B1, CYP2J2, CYP2U1, CYTIP, DAB2, DAGLA, DBP, DCSTAMP, DDIT4, DEF6, DENND11, DENND5A, DEPTOR, DERL3, DFFB, DGAT2, DGKD, DHRS3, DLEC1, DLG5, DMTN, DNAH17, DNM1, DOCK2, DOCK5, DOCK8, DPYSL2, DRAM1, DSCC1, DSE, DTHD1, DTL, DTX2, DTX4, DUSP1, DUSP12, DUSP16, DUSP2, DUSP4, DUSP6, DYRK2, DYRK3, E2F2, EBI3, EDN1, EEF2K, EEPD1, EGR3, EHD2, EHHADH, EHMT2, EIF2AK2, EIF4E3, EIF4EBP1, ELMO2, ELOVL6, EMB, EMP1, EMX2, ENO3, ENPP2, EPB41, EPB41L1, EPN2, EPS8, ERAP1, ERAP2, ERG28, ERGIC1, ERO1B, ESPN, ESRP1, ETS2, ETV1, ETV5, EXPH5, F13A1, F2R, FAAP100, FADS1, FAM114A1, FAM117B, FAM184B, FAM185A, FAM20A, FAM20C, FAM241A, FAM78A, FAM78B, FAM81A, FANCB, FAT4, FBXL15, FBXO15, FDXR, FERMT3, FES, FFAR2, FFAR4, FGD2, FGD3, FGD4, FGF17, FGF5, FHL3, FHOD1, FLNA, FLRT2, FLT1, FLT4, FLVCR2, FMNL3, FN3KRP, FNBP1, FNDC5, FOCAD, FOS, FOSL1, FOSL2, FOXO4, FOXP1, FPR2, FRMD4A, FRMD4B, FRMD5, FRY, FSCN1, FSIP1, FSTL1, FSTL3, FTH1, FUCA1, FUT7, FYB1, GABARAPL2, GADD45G, GALM, GALNT10, GALNT12, GAREM2, GAS2L1, GAS7, GASK1B, GBP1, GBP6, GDPD1, GFOD1, GGA2, GGTA1, GIMAP2, GLDN, GLIPR1, GLIS3, GLUL, GNB5, GNG2, GNGT2, GNPDA1, GPAT3, GPNMB, GPR157, GPR19, GPR31, GPR34, GPR84, GPRC5B, GRAMD1B, GRAP2, GRB2, GREB1, GRIN2B, GSAP, GSDMD, GYPC, HACD4, HBEGF, HCK, HCN4, HCST, HDAC5, HDAC9, HDDC3, HECW2, HELZ2, HEPH, HFE, HIP1, HIVEP2, HK2, HMGCR, HMGCS1, HMGN3, HMOX1, HNMT, HOPX, HOXB13, HOXD4, HPS3, HPSE, HRH2, HS1BP3, HS3ST2, HSPA1L, HTATIP2, HTR7, HVCN1, HYKK, ICAM1, IDH1, IDO1, IER3, IER5, IFI30, IFI35, IFI44, IFI44L, IFIT2, IFIT3, IFNGR1, IFNLR1, IGF2BP2, IGFBP4, IGSF3, IGSF6, IGSF9B, IKBKE, IKZF1, IL10, IL10RA, IL12B, IL13RA1, IL15RA, IL16, IL18, IL18BP, IL18RAP, IL1A, IL1B, IL1R2, IL1RAP, IL1RN, IL21R, IL23A, IL27RA, IL2RA, IL31RA, IL33, IL36G, IL4I1, IL4R, IL6, IQGAP2, IQSEC2, IRAK2, IRAK3, IRF3, IRF4, IRF5, IRF8, ISG20, ITGA4, ITGA6, ITGAM, ITGB3, ITGB5, ITGB8, ITPKA, ITPR1, JADE1, JAK2, JAK3, JAKMIP1, JAML, JUN, JUNB, JUND, KBTBD8, KCNB1, KCND1, KCNH1, KCNJ2, KCNK1, KCNN1, KCNQ1, KCTD17, KDM6B, KHK, KIAA0513, KIAA0930, KIAA1217, KIF21B, KIF5A, KIF7, KIFC3, KITLG, KLHL11, KLHL13, KLHL21, KLHL25, KLHL6, KLRG1, KMO, KMT2E, KRT3, KSR1, L3MBTL1, LAMB3, LANCL3, LAP3, LAPTM5, LARGE1, LBH, LDLR, LDLRAD3, LGALSL, LIMCH1, LIMK2, LIPA, LMO2, LPAR1, LPCAT2, LPCAT4, LPIN1, LPIN3, LPXN, LRG1, LRGUK, LRIG1, LRP1, LRP4, LRRC25, LRRC45, LRRC8D, LRRFIP1, LRRK1, LTB4R, LXN, LYN, LYPD6, LYVE1, MAB21L3, MADCAM1, MAF, MAFA, MAFB, MAFF, MAFG, MAGEH1, MAGI2, MAML2, MAML3, MANBA, MAP2K3, MAP3K8, MAP4K1, MAP4K2, MAPRE2, MARCKSL1, MATK, MATN3, MB21D2, MBOAT1, MBP, MCEMP1, MCF2L, MCL1, MCOLN2, MDGA1, MED11, MEF2C, MEFV, MERTK, MET, METRNL, MFGE8, MFSD2A, MFSD6, MGLL, MICAL2, MICALL2, MID2, MIDN, MITF, MMP13, MMP19, MMP25, MMP9, MOSPD2, MPEG1, MPP2, MRAS, MRC1, MROH1, MS4A2, MS4A7, MSR1, MT2A, MTCL1, MTSS1, MTUS1, MVP, MX2, MXD1, MXD3, MXI1, MYB, MYBPC2, MYC, MYCL, MYH11, MYO18A, MYO1F, MYOF, N4BP1, N4BP3, NAB1, NADSYN1, NAMPT, NAV1, NAV2, NAV3, NBEAL2, NCF2, NCK2, NCKAP5, NCOA7, NDRG1, NDRG2, NEB, NECTIN2, NEDD9, NEIL1, NEIL2, NEURL2, NFAT5, NFATC1, NFATC2, NFIA, NFKB1, NFKB2, NFKBIA, NFKBIB, NFKBID, NFKBIZ, NHSL2, NIBAN1, NINJ2, NISCH, NKX3-1, NLRP1, NOC4L, NOCT, NOL4L, NOTCH1, NOTCH2, NPAS1, NPTXR, NR1D1, NR2F2, NR4A1, NRAP, NRG1, NRIP1, NRN1, NRP1, NRP2, NRXN2, NT5E, NTN1, NUAK1, NUPR1, OAS1, OAS2, OAS3, OCLN, OCSTAMP, OLFML2B, OLR1, OPTN, OSBPL7, OSGIN1, OSMR, OTUD7B, OTULINL, P2RX4, P2RY6, PAFAH1B3, PAG1, PAPSS2, PARP3, PASK, PCDH9, PCNX1, PCSK1, PDCD1, PDCD1LG2, PDE2A, PDE4B, PDE4DIP, PDE7B, PDK2, PDXK, PDXP, PELI1, PER2, PFKFB2, PFKFB3, PGAP1, PGPEP1, PGS1, PHKA2, PHLDA1, PHLPP1, PI3, PIANP, PID1, PIK3AP1, PIK3CG, PIK3R5, PIK3R6, PIM1, PIM2, PIP5K1B, PITHD1, PKN3, PLA2G15, PLAGL2, PLAUR, PLCD1, PLD1, PLEC, PLEK, PLEK2, PLEKHA6, PLEKHG1, PLEKHG4, PLEKHG5, PLEKHH3, PLEKHN1, PLGRKT, PLK2, PLOD2, PLPP3, PLPP4, PLXNA4, PLXNB2, PLXNC1, PLXND1, PMAIP1, PMEPA1, PNKD, PNP, POGLUT3, POU2F2, PPARG, PPARGC1B, PPFIBP2, PPM1N, PPP1R14C, PPP1R16B, PPP1R3C, PPP3CC, PRAG1, PRDM1, PREX1, PRKAR2B, PRKCQ, PRKX, PRMT1, PROX1, PRR12, PRR5, PRSS21, PRSS23, PRX, PSAT1, PSMA6, PSME2, PSTPIP1, PTAFR, PTGER2, PTGER4, PTGIR, PTGIS, PTGS2, PTP4A2, PTP4A3, PTPN1, PTPN13, PTPN22, PTPN6, PTPRF, PTPRJ, PTPRO, PTPRS, RAB11FIP1, RAB11FIP5, RAB13, RAB20, RAB3IL1, RAB42, RAB7B, RALA, RALGPS2, RAP2B, RASA1, RASA3, RASAL1, RASAL3, RASGEF1B, RASGRF1, RASSF4, RASSF6, RAVER2, RBM38, RBP7, RBPMS, RCBTB2, RCSD1, REC114, REL, RELB, RERG, RESF1, RFTN1, RGL1, RGS14, RGS18, RGS3, RHOB, RHOBTB1, RHOBTB2, RIC1, RIGI, RITA1, RLBP1, RNASEL, RND1, RND3, RNF122, RNF125, RNF135, RNF144B, RNF145, RNF213, RNPEP, RNPEPL1, RPS6KA2, RRAGD, RRAS, RTN2, RTP4, RUBCNL, RUNX1, S100A12, S100A8, S1PR1, SAA1, SALL2, SAMD4A, SAMSN1, SBNO2, SCAMP5, SCD, SCIMP, SCN2B, SCN5A, SCN9A, SDC4, SELENOP, SELL, SELP, SELPLG, SEMA3C, SEMA3F, SEMA4A, SEMA6A, SERINC2, SERINC5, SERPINB10, SERPINB2, SERPINE1, SERPING1, SERTAD1, SESN1, SESN3, SFXN2, SFXN3, SGK1, SGPL1, SGSH, SH2B2, SH2D4A, SH3BP5, SH3GLB2, SH3PXD2A, SHC3, SHISA2, SHISAL1, SHROOM4, SIGIRR, SIGLEC1, SIGLEC15, SIM1, SIRPB2, SIX1, SKP2, SLA, SLAMF1, SLAMF7, SLAMF9, SLC11A2, SLC16A5, SLC17A5, SLC18B1, SLC19A1, SLC1A2, SLC1A3, SLC1A4, SLC1A7, SLC25A19, SLC26A6, SLC27A6, SLC29A3, SLC2A11, SLC2A5, SLC30A1, SLC35F6, SLC36A1, SLC37A2, SLC38A1, SLC39A14, SLC40A1, SLC49A3, SLC49A4, SLC4A7, SLC4A8, SLC6A12, SLC6A6, SLC6A8, SLC7A6, SLC7A7, SLC7A8, SLC8A1, SLC9A9, SLCO2A1, SLCO2B1, SLCO4A1, SMAD3, SMAD6, SMARCA2, SMPD1, SMPDL3A, SNAI1, SNAI2, SNN, SNTB1, SNX25, SNX29, SNX32, SOCS1, SOD2, SORBS3, SORL1, SOX12, SOX8, SP140, SPACA6, SPARCL1, SPECC1, SPESP1, SPI1, SPIC, SPIN4, SPNS3, SPR, SPTB, SPTBN1, SRC, SRD5A3, SRGN, SSX2IP, ST14, ST3GAL1, ST6GALNAC2, STAB1, STAG3, STAT3, STAT6, STC2, STEAP4, STK26, STK3, STX3, STX7, SUCNR1, SULF2, SUSD1, SYNDIG1, SYNE1, SYNE3, SYNPO, SYS1, TACC2, TAF2, TAGAP, TANC2, TANK, TARS3, TBC1D10C, TBC1D2, TBC1D5, TBXAS1, TCEA3, TCF23, TCP11L1, TDRD7, TEAD4, TEC, TENM3, TEX10, TEX14, TGFB1, TGM2, THBD, THEMIS2, THRA, TIFAB, TIMP1, TIMP3, TIPE3, TK2, TLE3, TLL1, TLL2, TLNRD1, TM4SF20, TM6SF1, TM7SF2, TM9SF4, TMC8, TMCC2, TMCO4, TMEM134, TMEM140, TMEM144, TMEM150B, TMEM151B, TMEM176A, TMEM176B, TMEM236, TMEM25, TMEM268, TMEM37, TMEM51, TMEM63A, TMEM71, TMEM86A, TMT1A, TMX4, TNF, TNFAIP3, TNFRSF13B, TNFRSF14, TNFRSF1B, TNFRSF8, TNFSF18, TNFSF8, TNFSF9, TNIK, TNIP1, TNIP2, TNIP3, TNK2, TNS1, TNS3, TOP1, TP53I11, TP53INP2, TPBG, TPCN1, TPMT, TRAF3IP2, TRAF3IP3, TRAPPC14, TREM2, TRERF1, TRIB1, TRIM25, TRIM36, TRIM62, TRIM65, TRIM7, TRIM72, TRIP10, TSC22D2, TSC22D3, TSKU, TSPAN13, TSPAN14, TSPAN18, TSPAN4, TSPAN7, TSPAN9, TSSK3, TTC21B, TTC38, TTYH2, TTYH3, TUBB4A, TWF2, TXNIP, UACA, UBASH3B, UBB, UNC5A, UNC93B1, UNG, UQCC5, UTRN, VAMP1, VASH2, VASP, VAV1, VCL, VDR, VEGFA, VGF, VLDLR, VSIG4, VSIR, VSTM4, VWF, WARS1, WASF2, WDFY4, WDR11, WDR27, WDR90, WDR91, WFS1, WIPI1, WNK1, XAF1, XDH, XG, XKR4, XPC, XYLT1, XYLT2, YAE1, YDJC, ZBED1, ZBTB12, ZC3H12A, ZC3HAV1, ZDHHC8, ZEB2, ZFAND4, ZFP36, ZFP36L2, ZHX2, ZNF217, ZNF362, ZNF395, ZNF462, ZNF483, ZNF512B, ZNF521, ZNF532, ZNF575, ZNF697, ZNF704, ZNF76, ZNFX1, ZNRF3, ZSWIM4, ZYX

Column: 41598_2022_16457_MOESM2_ESM.xlsx-8hr_2_vaccines-Gene_name
Caption: stimulation (P < 0.001, FDR 5%, FC ≥ 2; Fig. 1a–c and Supplementary Table **S2**)  Supplementary Table 2
Genes (1180): A2ML1, A4GALT, AAGAB, ABAT, ABCA12, ABCA2, ABCC5, ABCD4, ABCG2, ABHD11, ABI1, ABI3, ABLIM1, ACHE, ACOD1, ACSL1, ACTN1, ADA2, ADAM19, ADAM22, ADAMTS1, ADAMTS10, ADAMTSL4, ADAP1, ADAP2, ADCY7, ADGRA3, ADGRB2, ADGRE1, ADGRE2, ADGRF5, ADGRG5, ADGRL1, ADGRV1, ADM, ADM5, ADORA2A, ADORA3, ADRB2, AGAP3, AGPAT2, AHDC1, AHNAK, AKAP7, AKIRIN2, AKR1E2, ALAD, ALAS1, ALDH1A2, ALDH3B1, ALDH9A1, ALDOC, ALOX5AP, ALPK2, ALPL, AMPD3, ANKRD13B, ANKRD44, ANKRD6, ANKRD9, ANKS6, ANO8, ANPEP, ANXA1, ANXA5, AP5B1, APBA1, APBB1IP, APBB2, APOBR, APPL2, AQP9, ARAP1, ARAP2, ARAP3, ARFGEF3, ARHGAP12, ARHGAP18, ARHGAP20, ARHGAP23, ARHGAP31, ARHGAP4, ARHGAP45, ARHGAP6, ARHGEF10L, ARID3A, ARMC9, ARNT2, ARPC5, ARSG, ARVCF, ASB13, ASPHD2, ASPRV1, ATF3, ATOSB, ATP10A, ATP10D, ATP11A, ATP13A2, ATP13A4, ATP1B1, ATP2A3, ATP2B1, ATP2B4, ATP2C2, ATP6V1A, ATP8A1, ATP8B1, ATP8B4, AUTS2, AXIN2, AXL, B4GALT6, BAG3, BAK1, BATF3, BCAR3, BCAT1, BCL2L15, BCL3, BCL6, BCL9L, BDH1, BEGAIN, BEND3, BGN, BIN1, BIRC3, BMP1, BNC2, BNIP3, BTG2, BTLA, BZW2, C1QA, C1QB, C1QC, C1R, C1RL, C2, C3, C3AR1, CACNB4, CALD1, CALML6, CAMK1, CAMKK1, CAMTA2, CAPN2, CAPN5, CAPS2, CARD9, CARMIL1, CASS4, CAT, CATSPERG, CBFA2T3, CBLB, CBX2, CBX8, CCDC136, CCDC141, CCDC142, CCDC85B, CCDC88C, CCL3, CCL4, CCL5, CCL7, CCL8, CCNL1, CCNYL1, CCR3, CD101, CD109, CD244, CD274, CD2AP, CD300E, CD36, CD40, CD44, CD47, CD53, CD55, CD70, CD72, CD82, CD83, CD9, CDA, CDC42EP1, CDCP1, CDH23, CDYL2, CEBPB, CEBPE, CELF2, CELSR2, CEMIP2, CEP164, CFLAR, CHI3L1, CHN2, CHST11, CILK1, CITED2, CLCN4, CLEC7A, CLIC2, CLIC5, CLN6, CLN8, CNNM1, CNOT12, CNRIP1, COL16A1, COL6A1, COL7A1, COLEC12, CORO2A, CORO6, CPEB2, CPVL, CRIM1, CRLF2, CRYL1, CSF1, CSF2RA, CSF2RB, CSGALNACT1, CSPG4, CSRNP1, CSRP1, CTSD, CTTNBP2, CTTNBP2NL, CX3CR1, CXADR, CXCL10, CXCL13, CXCL16, CXCL8, CXCR4, CYB561A3, CYLD, CYP26B1, CYP27A1, CYP2J2, CYP2U1, CYTH4, CYTIP, DAB2, DAGLA, DBP, DCSTAMP, DEF6, DENND11, DENND5A, DEPTOR, DERL3, DFFB, DGAT2, DGKD, DHRS3, DLEC1, DLG5, DMTN, DNAH17, DNM1, DOCK2, DOCK5, DOCK8, DPYSL2, DRAM1, DSCC1, DSE, DTHD1, DTL, DTX2, DTX4, DUSP1, DUSP12, DUSP16, DUSP2, DUSP4, DYRK2, E2F2, EBI3, EDN1, EEF2K, EEPD1, EGR2, EGR3, EHD2, EHHADH, EHMT2, EIF2AK2, EIF4E3, EIF4EBP1, ELMO2, ELOVL6, EMB, EMP1, EMX2, ENO3, ENPP2, EPB41L1, EPN2, EPS8, ERAP1, ERG28, ERGIC1, ERO1B, ESPN, ETS2, ETV1, ETV4, ETV5, EXPH5, F13A1, FAAP100, FADS1, FAM114A1, FAM117B, FAM20C, FAM219A, FAM241A, FAM78A, FAM78B, FAM81A, FANCB, FDXR, FFAR2, FFAR4, FGD2, FGD3, FGF17, FGF5, FHL3, FHOD1, FLRT2, FLT1, FLT4, FLVCR2, FMNL3, FN3KRP, FNBP1, FNDC5, FOCAD, FOS, FOSL1, FOSL2, FOXO4, FOXP1, FPR2, FRMD4A, FRMD4B, FRMD5, FRMD6, FRY, FSCN1, FSIP1, FSTL1, FSTL3, FTH1, FUCA1, FUT7, FYB1, GAA, GADD45G, GALM, GALNT10, GALNT12, GAREM2, GAS7, GASK1B, GBP1, GBP6, GDPD1, GFOD1, GHDC, GIMAP2, GIPC1, GLDN, GLIPR1, GLIS3, GLUL, GNB5, GNG2, GNGT2, GNPDA1, GPAT3, GPLD1, GPNMB, GPR157, GPR19, GPR31, GPR84, GPRC5B, GRAMD1B, GRAP2, GRB2, GREB1, GRIN2B, GRK5, GSAP, GSDMD, GVQW3, GYPC, HACD4, HAGHL, HBEGF, HCK, HCN4, HCST, HDAC5, HDAC9, HDDC3, HELZ2, HEPH, HIP1, HIVEP2, HK2, HLX, HMGN3, HMOX1, HNMT, HOPX, HOXA7, HOXB13, HOXB7, HOXD3, HOXD4, HPSE, HRH2, HS1BP3, HS3ST2, HSF4, HTATIP2, HTR7, HYKK, ICAM1, IDH1, IDO1, IER3, IER5, IFI30, IFI35, IFI44, IFI44L, IFIT2, IFIT3, IFNGR1, IFNLR1, IGF2BP2, IGFBP4, IGSF3, IGSF6, IGSF9B, IKBKE, IKZF1, IL10, IL10RA, IL13RA2, IL15RA, IL18, IL18BP, IL18RAP, IL1A, IL1B, IL1R2, IL1RAP, IL1RN, IL21R, IL2RA, IL31RA, IL33, IL36G, IL4I1, IL4R, IL6, IQGAP2, IQSEC2, IRAK3, IRF4, IRF8, ISG20, ITGA6, ITGAM, ITGB3, ITGB5, ITGB8, ITPKA, ITPR1, JADE1, JAK2, JAK3, JAKMIP1, JUN, JUNB, JUND, KALRN, KAT2A, KBTBD8, KCNB1, KCND1, KCNH1, KCNJ2, KCNK1, KCNN1, KCNQ1, KCTD17, KDM6B, KHK, KIAA0513, KIAA1217, KIF19, KIF21B, KIF5A, KIF7, KIFC3, KLHL11, KLHL13, KLHL25, KLHL6, KLRG1, KMO, KMT2E, KRT3, KSR1, L3MBTL1, LAMB3, LANCL3, LAP3, LARGE1, LBH, LDLRAD3, LGALSL, LIMCH1, LIPA, LMO2, LPAR1, LPCAT2, LPCAT4, LPIN1, LPIN3, LPXN, LRFN1, LRG1, LRGUK, LRIG1, LRRC25, LRRC45, LRRC8D, LRRFIP1, LTB4R, LXN, LYN, LYPD6, LYVE1, MAB21L3, MACC1, MADCAM1, MAF, MAFA, MAFB, MAFF, MAGEH1, MAGI2, MAL2, MAML2, MAML3, MANBA, MAP3K8, MAP4K1, MAP4K2, MAPRE2, MARCKSL1, MATK, MATN3, MB21D2, MBOAT1, MCEMP1, MCF2L, MCL1, MCOLN2, MDFIC, MDGA1, MED11, MET, METRNL, MFGE8, MFSD2A, MFSD6, MGLL, MICAL2, MICALL2, MID2, MIDN, MMP1, MMP13, MMP25, MMP9, MNT, MOSPD2, MPEG1, MPP2, MRAS, MROH1, MS4A7, MSR1, MT2A, MTCL1, MTSS1, MTUS1, MX2, MXD1, MXD3, MXI1, MYB, MYBPC2, MYCL, MYH11, MYH7B, MYO18A, MYO1F, MYOF, NAB1, NADSYN1, NAMPT, NARF, NAV2, NAV3, NBEAL2, NCF2, NCK2, NCKAP5, NCOA7, NDRG1, NDRG2, NEDD9, NEIL1, NEIL2, NETO2, NEURL2, NFAT5, NFATC1, NFATC2, NFIA, NFKB1, NFKB2, NFKBIA, NFKBIB, NFKBID, NFKBIZ, NIBAN1, NINJ2, NIPSNAP1, NISCH, NKX3-1, NLRP1, NOCT, NOL4L, NOTCH1, NOTCH2, NPAS1, NPRL2, NPTXR, NR1D1, NR2F2, NRAP, NRG1, NRIP1, NRN1, NRP1, NRP2, NRXN2, NTN1, NUAK1, NUPR1, OAS1, OAS2, OAS3, OCLN, OCSTAMP, OLFML2B, OLR1, OPTN, OSBPL7, OSMR, OTULINL, P2RX4, P2RY6, PAFAH1B3, PAG1, PAPSS2, PARD6A, PASK, PCBP4, PCDH9, PCNX1, PCOLCE2, PCSK1, PDCD1, PDCD1LG2, PDE2A, PDE4B, PDE4DIP, PDE7B, PDK2, PDXK, PDXP, PECR, PELI1, PER2, PFKFB2, PFKFB3, PGAP1, PGM1, PGM2L1, PGPEP1, PGS1, PHKA2, PHLDA1, PHLPP1, PI3, PIANP, PID1, PIK3AP1, PIK3CG, PIK3R5, PIK3R6, PIM1, PIM2, PIMREG, PIP4P2, PIP5K1B, PITHD1, PKD2, PKN3, PLA2G15, PLAGL2, PLAUR, PLCD1, PLD1, PLEC, PLEK2, PLEKHA6, PLEKHG1, PLEKHG4, PLEKHG5, PLEKHH3, PLEKHN1, PLGRKT, PLK2, PLOD2, PLPP3, PLPP4, PLXNA4, PLXNB2, PLXNC1, PMAIP1, PMEPA1, PNKD, PNP, POGLUT3, POU2F2, PPARG, PPARGC1B, PPM1N, PPP1R14C, PPP1R16B, PPP1R3C, PPP3CC, PPT2, PRAG1, PRDM1, PREX1, PRKAR2B, PRKCQ, PRMT1, PROX1, PRPF40B, PRR12, PRR5, PRSS21, PRSS23, PRX, PRXL2A, PSAT1, PSMA6, PSTPIP1, PTAFR, PTDSS2, PTGER2, PTGER4, PTGIR, PTGIS, PTGS2, PTP4A2, PTP4A3, PTPN1, PTPN13, PTPN22, PTPN6, PTPRF, PTPRJ, PTPRO, PTPRS, RAB11FIP1, RAB11FIP5, RAB13, RAB20, RAB42, RAB7B, RALA, RALGPS2, RASA1, RASA3, RASAL1, RASAL3, RASGEF1B, RASGRF1, RASGRP4, RASSF4, RASSF6, RASSF7, RAVER2, RBM38, RBP7, RBPMS, REC114, REL, RELB, RERG, RESF1, RETSAT, RFTN1, RGL1, RGS14, RGS3, RHOB, RHOBTB1, RHOBTB2, RIC1, RIGI, RITA1, RLBP1, RNASEL, RND1, RND3, RNF122, RNF125, RNF144B, RNF213, RNPEP, RNPEPL1, RPS6KA2, RPUSD1, RPUSD3, RRAGD, RRAS, RTN2, RTP4, RUBCNL, RUNX1, RYBP, S100A12, S100A8, S1PR1, SAA1, SALL2, SAMSN1, SASH1, SBNO2, SCAMP5, SCD, SCIMP, SCN2B, SCN5A, SCN9A, SDC4, SELENOP, SELL, SELP, SELPLG, SEMA3C, SEMA4A, SEMA6A, SERINC2, SERINC5, SERPINB10, SERPINB2, SERPINE1, SERPING1, SERPINH1, SERTAD1, SESN1, SESN3, SFXN3, SGK1, SGPL1, SGSH, SH2B2, SH2D4A, SH3BP5, SH3GLB2, SHC3, SHISA2, SHISAL1, SHROOM4, SIGIRR, SIGLEC1, SIGLEC15, SIM1, SIRPB2, SIX1, SKP2, SLAIN1, SLAMF1, SLAMF7, SLAMF9, SLC11A2, SLC16A13, SLC16A5, SLC17A5, SLC18B1, SLC19A1, SLC1A2, SLC1A3, SLC1A4, SLC1A7, SLC25A19, SLC25A33, SLC26A6, SLC27A6, SLC29A3, SLC2A11, SLC2A5, SLC30A1, SLC38A1, SLC39A14, SLC40A1, SLC49A3, SLC49A4, SLC4A7, SLC4A8, SLC6A12, SLC6A8, SLC7A11, SLC7A6, SLC7A7, SLC7A8, SLC9A9, SLCO2A1, SLCO2B1, SLCO4A1, SMAD3, SMAD6, SMAD9, SMARCA2, SMPD1, SMPDL3A, SNN, SNTB1, SNTB2, SNX25, SNX29, SNX32, SOCS1, SOD2, SORBS3, SORL1, SOX12, SOX8, SP140, SPACA6, SPARCL1, SPESP1, SPI1, SPIC, SPIN4, SPNS3, SPP2, SPR, SPTB, SPTBN1, SPTBN4, SQSTM1, SRD5A3, SRGN, SSX2IP, ST14, ST3GAL1, ST6GALNAC2, STAG3, STAT3, STAT6, STC2, STEAP4, STK26, STK3, STX3, STX7, SUCNR1, SYNDIG1, SYNE1, SYNE3, SYNPO, SYS1, TACC2, TAF2, TAGAP, TANC2, TANK, TARS3, TBC1D10C, TBC1D2, TCEA3, TCF23, TCP11L1, TDRD7, TEAD4, TEC, TEX10, TEX14, TGFB1, TGM2, THBD, THEMIS2, THRA, TIMP1, TIMP3, TIPE3, TK2, TLE3, TLL1, TLL2, TLNRD1, TLR3, TM6SF1, TM9SF4, TMC8, TMCC2, TMCO4, TMEM132B, TMEM134, TMEM140, TMEM144, TMEM150B, TMEM151B, TMEM176A, TMEM176B, TMEM236, TMEM25, TMEM268, TMEM37, TMEM51, TMEM63A, TMEM71, TMT1A, TMX4, TNF, TNFAIP3, TNFRSF13B, TNFRSF14, TNFRSF1B, TNFRSF8, TNFSF18, TNFSF9, TNIP1, TNIP2, TNIP3, TNK2, TNS1, TNS3, TOP1, TP53I11, TPCN1, TPMT, TRAF3IP2, TRAF3IP3, TRAF5, TRAPPC14, TREM2, TRERF1, TRIB1, TRIM25, TRIM36, TRIM62, TRIM65, TRIM7, TRIM72, TRIP10, TSC22D2, TSC22D3, TSEN34, TSKU, TSPAN13, TSPAN14, TSPAN18, TSPAN4, TSPAN7, TSPAN9, TSSK3, TTC21B, TTC38, TTC39C, TTLL1, TTYH2, TTYH3, TUBB4A, TWF2, TXNIP, UACA, UBA7, UBASH3B, UNC5A, UNG, UTRN, VASH2, VASP, VAV1, VCL, VDR, VGF, VGLL4, VLDLR, VMO1, VSIR, VSTM4, VWF, WARS1, WASF2, WDR11, WDR27, WDR90, WDR91, WFS1, WIPI1, XAF1, XDH, XG, XKR4, XXYLT1, XYLT1, XYLT2, YAE1, YDJC, ZBED1, ZBTB12, ZC3H12A, ZC3HAV1, ZDHHC8, ZEB2, ZFAND4, ZFAND5, ZFP36, ZFP36L2, ZHX2, ZIC2, ZNF217, ZNF362, ZNF365, ZNF395, ZNF483, ZNF512B, ZNF521, ZNF532, ZNF575, ZNF652, ZNF697, ZNF704, ZNF76, ZNFX1, ZNRF3, ZSWIM4, ZYX

Column: 41598_2022_16457_MOESM2_ESM.xlsx-24hr_4_treatments-Gene_name
Caption: stimulation (P < 0.001, FDR 5%, FC ≥ 2; Fig. 1a–c and Supplementary Table **S2**)  Supplementary Table 2
Genes (1403): A2ML1, A4GALT, AAGAB, ABAT, ABCA7, ABCB4, ABCC5, ABCD4, ABHD11, ABHD8, ABI1, ABLIM1, ACACA, ACAT2, ACER2, ACSL1, ACTN1, ADA2, ADAM19, ADAM28, ADAMTS1, ADAMTS4, ADAMTS7, ADAMTSL4, ADAMTSL5, ADCY7, ADD3, ADGRB2, ADGRE1, ADGRE2, ADGRG5, ADGRL1, ADGRV1, ADORA2A, ADRB2, AEN, AFF2, AGTRAP, AHCY, AHDC1, AHNAK, AKR1E2, ALAS1, ALDH1A2, ALDH3B1, ALDH5A1, ALDH9A1, ALDOC, ALOX15B, ALOX5, ALOX5AP, ALPK2, AMPD3, ANKLE1, ANKRD22, ANKRD44, ANKRD50, ANKRD6, ANKRD9, ANLN, ANPEP, ANTXR2, ANXA1, ANXA13, ANXA5, AP3B2, APBB1IP, APLP1, APOBR, APOL5, AQP9, ARAP1, ARAP2, ARFIP2, ARG2, ARHGAP1, ARHGAP12, ARHGAP18, ARHGAP20, ARHGAP31, ARHGAP33, ARHGAP6, ARHGDIB, ARHGEF11, ARHGEF3, ARHGEF39, ARHGEF40, ARID3A, ARK2C, ARL4C, ARNT2, ARPC1B, ARPC2, ARPC5, ARPC5L, ARRDC4, ASPM, ASPRV1, ATAD2, ATAD5, ATF3, ATOSB, ATP10D, ATP13A2, ATP1B1, ATP2C2, ATP6V1A, ATP8A1, ATP8B1, AUNIP, AURKB, AUTS2, B3GNT4, B4GALT3, B4GALT5, B4GALT6, BACE1, BAG3, BAHCC1, BANK1, BARD1, BATF2, BATF3, BAZ2B, BCL2L1, BCL2L15, BCL3, BCL6, BCL9, BCO2, BCORL1, BEGAIN, BGN, BIN2, BIRC3, BMF, BMP1, BRCA1, BRCA2, BRIP1, BST2, BTBD18, BTG2, BTLA, BUB1, BUB1B, C1QA, C1QB, C1QC, C1RL, C3, C3AR1, C5AR1, CACNA1E, CADM4, CALHM6, CALML4, CALML6, CAMK1, CAMTA2, CARD9, CARHSP1, CARMIL1, CASP4, CASP7, CBARP, CCDC141, CCDC146, CCDC167, CCDC88B, CCL14, CCL3, CCL4, CCL5, CCL7, CCNA2, CCNB2, CCNE2, CCNF, CCNG1, CCNG2, CCNYL1, CCR2, CCRL2, CCSER2, CD101, CD109, CD22, CD244, CD274, CD276, CD2AP, CD300H, CD36, CD40, CD44, CD47, CD53, CD55, CD69, CD70, CD72, CD80, CD82, CD83, CDA, CDC20, CDC25A, CDC25B, CDC25C, CDC42EP1, CDC45, CDC6, CDCA2, CDCA3, CDCA4, CDCA5, CDCA7L, CDCA8, CDH24, CDK1, CDK2AP2, CDK6, CDKL2, CDKN1A, CDKN2C, CDT1, CEBPB, CELF2, CEMIP2, CENPA, CENPE, CENPF, CENPH, CENPI, CENPK, CENPM, CENPN, CENPO, CENPP, CENPW, CEP152, CEP164, CEP44, CFLAR, CGAS, CHAF1A, CHAF1B, CHEK1, CHI3L1, CHN2, CHP1, CHST11, CHTF18, CIART, CIITA, CISH, CIT, CITED2, CKAP2, CKAP2L, CLEC2B, CLEC4D, CLEC5A, CLEC7A, CLIC2, CLMP, CLSPN, CMIP, CMKLR1, CNN2, CNOT12, CNRIP1, COL11A2, COL16A1, COL17A1, COL6A1, COLEC12, COMP, COPRS, COQ8A, CORO2A, CORO6, COTL1, CPD, CPE, CPEB2, CPQ, CPVL, CRELD2, CRIM1, CRLF2, CRYL1, CSF2RA, CSF2RB, CSRNP1, CSTB, CTIF, CTSD, CTSH, CTSK, CTTN, CUBN, CX3CR1, CXADR, CXCL10, CXCL13, CXCL16, CXCL8, CXCR3, CXCR4, CYB561A3, CYP27A1, CYP2S1, CYP46A1, CYP4F22, CYTH4, CYTIP, DAB2, DAB2IP, DAPP1, DBP, DCK, DCSTAMP, DCTPP1, DDIT3, DDX11, DDX60, DENND3, DENND5A, DEPDC1, DEPDC1B, DEPTOR, DERL3, DGAT2, DHCR7, DHRS1, DHRS3, DHX58, DIAPH3, DISC1, DIXDC1, DLGAP4, DNA2, DNAH17, DNAI4, DNAJC16, DNAJC9, DNASE2, DNPH1, DRAM1, DRC12, DSCC1, DSE, DSG2, DSN1, DTHD1, DTL, DTX3L, DTX4, DUSP1, DUSP12, DUSP2, DUSP4, DUSP5, DUSP8, DUT, DVL1, DYNC2I2, DYRK2, DYRK3, E2F2, E2F7, E2F8, EBF1, EBI3, EDEM1, EDN1, EEIG1, EFCAB8, EFHD1, EFR3B, EGR1, EGR3, EHD1, EHMT2, EIF2AK2, EIF4EBP1, ELL2, EMB, EML2, EML6, EMP1, ENO3, ENPP1, ENPP2, ENPP4, ENTPD7, EPB41L1, EPN2, EPS8, ERBB3, ERCC6L, ERG28, ERGIC1, ESCO2, ESPL1, ETS2, ETV5, ETV7, EXD1, EXO1, EXOC6B, EXOSC2, EXPH5, EZH2, F13A1, FADS1, FAM114A1, FAM117B, FAM131B, FAM13B, FAM174A, FAM184B, FAM185A, FAM20A, FAM78B, FAM91A1, FANCA, FANCC, FANCD2, FANCI, FANCL, FANCM, FAS, FASN, FAT4, FBLN5, FBXL15, FBXO5, FCER2, FDFT1, FEN1, FFAR2, FFAR4, FGD2, FGF10, FGL2, FGR, FHOD1, FLRT2, FLT1, FLVCR2, FN1, FNDC5, FOS, FOSL1, FOXM1, FOXRED1, FPR2, FRMD4B, FRMD5, FRY, FSCN1, FSIP1, FTH1, FUCA1, FURIN, FUT7, FXYD6, FYB1, GABARAPL2, GAD2, GADD45G, GALM, GALNT12, GALNT3, GALR1, GAP43, GAREM2, GARIN4, GAS2L1, GAS7, GASK1B, GBGT1, GBP6, GCAT, GDPD1, GEN1, GFOD1, GGA2, GIMAP4, GINS2, GINS4, GLIS2, GLIS3, GLUL, GMDS, GMIP, GNAI1, GNG12, GNG2, GNPDA1, GPATCH4, GPLD1, GPNMB, GPR137B, GPR141, GPR157, GPR65, GPR84, GPRC5B, GPRIN1, GPSM1, GRAMD1A, GRB2, GREB1, GRIN2B, GRK2, GRWD1, GSAP, GTSE1, GYPC, H2AX, H2AZ2, H2BC12, HACD4, HASPIN, HAUS1, HAUS8, HAVCR1, HBEGF, HCFC1R1, HCK, HCN2, HDAC7, HDAC9, HEBP2, HELLS, HEPH, HERC6, HEXB, HIVEP2, HIVEP3, HJURP, HK2, HMGB2, HMGCR, HMGCS1, HMMR, HMOX1, HNMT, HOMER1, HOMER3, HOPX, HOXB13, HPCAL4, HPSE, HRH2, HS3ST2, HSP90B1, HSPA2, HTR7, HTRA1, HYAL1, ICAM1, IER3, IER5, IFI35, IFI44, IFI44L, IFIT1, IFIT2, IFIT3, IFNGR1, IFNLR1, IFT43, IGFBP4, IGSF3, IGSF8, IGSF9B, IKBKE, IKZF1, IL10, IL12RB1, IL13RA1, IL17RA, IL18, IL18BP, IL18RAP, IL1A, IL1B, IL1R1, IL1R2, IL1RAP, IL1RN, IL21R, IL23A, IL27RA, IL2RA, IL2RG, IL31RA, IL4R, ILRUN, IMPDH2, IQCB1, IQGAP2, IQGAP3, IRAK3, IRF4, IRF5, IRF8, IRGC, ISG15, ISOC1, ITGA5, ITGA6, ITGA7, ITGA9, ITGB1, ITGB7, ITPR1, JADE1, JAG1, JAK3, JAKMIP1, JAKMIP3, JAML, JCAD, JMJD8, JUN, JUNB, JUND, KBTBD8, KCNB1, KCNB2, KCND1, KCNG3, KCNH1, KCNJ2, KCTD12, KHK, KIAA1217, KIF11, KIF14, KIF15, KIF18B, KIF1C, KIF20A, KIF22, KIF23, KIF24, KIF4A, KIF5C, KIFC1, KIFC2, KLF10, KLF4, KLF6, KLF7, KLHL11, KLHL25, KLHL36, KLHL6, KLRG1, KMO, KMT2E, KNL1, KNSTRN, KNTC1, KRT3, LAD1, LANCL3, LARGE1, LDLR, LGALS9, LGMN, LHX1, LIF, LIG1, LIMCH1, LIMK1, LIPA, LMNB1, LMO2, LNPEP, LOXHD1, LPAR1, LPAR6, LPP, LPXN, LRG1, LRGUK, LRRC25, LRRC75A, LSP1, LXN, LYN, LYPD5, LYPD6, LYVE1, LYZ, MAB21L3, MAF, MAFA, MAFB, MAFF, MAGIX, MAL2, MAMLD1, MANF, MAP2K3, MAP3K8, MAP3K9, MAP7D2, MAPK8IP1, MAPKAPK3, MAPKBP1, MAPRE2, MAPRE3, MARCKSL1, MAST3, MATK, MAZ, MB21D2, MBOAT1, MBOAT7, MCEMP1, MCL1, MCM10, MCM2, MCM3, MCM4, MCM5, MCM7, ME3, MEAK7, MEF2C, MEFV, MELK, MERTK, MET, METTL27, MFGE8, MFSD2A, MGAT5, MGST3, MICAL2, MICALL1, MID2, MIDN, MIS18A, MIS18BP1, MKI67, MLF1, MMP1, MMP12, MMP25, MMP9, MMS22L, MND1, MOSPD2, MPEG1, MPP2, MRAS, MRC1, MROH1, MS4A2, MS4A7, MSH2, MSMO1, MSRB3, MTSS1, MVD, MVP, MX2, MXD1, MXD3, MYB, MYBL1, MYBL2, MYCL, MYH14, MYO16, MYO1E, MYOM1, MYRIP, N4BP3, NAB1, NABP1, NAMPT, NAV1, NAV2, NAV3, NCAPD2, NCAPG, NCAPG2, NCAPH, NCAPH2, NCKAP1, NCKAP5, NCKAP5L, NCR3LG1, NDC80, NECTIN2, NEIL1, NEK2, NET1, NFAT5, NFATC1, NFE2L1, NFKB1, NFKB2, NFKBIA, NFKBIB, NFKBID, NFKBIZ, NINJ1, NISCH, NKX3-1, NMRAL1, NOTCH2, NPAS1, NPL, NR1D2, NR1H3, NRAP, NRN1, NRP1, NRP2, NT5DC2, NT5E, NUAK1, NUCB2, NUDT1, NUGGC, NUP210, NUP43, NUSAP1, OAF, OAS1, OAS2, OAS3, OBSL1, OCSTAMP, ODAD4, OIP5, OLFML2B, OLIG2, OPTN, ORC1, ORC6, OSM, OTUD7B, P4HA3, PADI2, PAFAH1B3, PALM3, PAPSS2, PAQR8, PARD6G, PARP14, PARP2, PARPBP, PASK, PAX2, PBK, PCDHA13, PCGF2, PCNX1, PCNX4, PCOLCE2, PCP4L1, PCSK1, PDCD1, PDCD1LG2, PDCD4, PDE2A, PDE3B, PDE4B, PDE4DIP, PDE7B, PDGFB, PDK2, PELI3, PEMT, PER2, PFKFB3, PFKFB4, PFN1, PFN2, PGPEP1, PGS1, PHKA2, PHLDA1, PHLDB1, PHLDB3, PHLPP1, PI3, PIANP, PID1, PIK3AP1, PIK3CG, PIK3R5, PIM1, PIM2, PIMREG, PIP5K1B, PITHD1, PITPNM1, PKMYT1, PLAAT4, PLAGL2, PLAU, PLAUR, PLCB1, PLCG2, PLCL1, PLEK, PLEK2, PLEKHA2, PLEKHA4, PLEKHA6, PLEKHG2, PLEKHG5, PLGRKT, PLIN3, PLK1, PLK2, PLK4, PLOD2, PLOD3, PLXNA4, PLXNC1, PMAIP1, PNKP, PNMA1, PNP, PNPLA2, POC1A, POLA1, POLA2, POLD1, POLD2, POLD3, POLE, POLQ, POLR3D, POMGNT2, POU2F2, PPFIA3, PPFIBP2, PPM1N, PPP1R13L, PPP1R14C, PPP1R16B, PPP1R26, PPP1R3B, PPP2R5B, PPP3CC, PRAG1, PRC1, PRELID2, PREX1, PRIM2, PRKAR2B, PRKCB, PRKCQ, PRKD2, PRKX, PRNP, PROX1, PRR13, PRRX2, PRSS23, PRX, PRXL2B, PSD, PSD3, PSMA6, PSMB10, PSMC3IP, PSRC1, PSTPIP2, PTAFR, PTGER2, PTGER4, PTGFRN, PTGIR, PTGS2, PTH1R, PTK2, PTPN22, PTPN6, PTPN7, PTPRB, PTPRC, PTPRF, PTPRJ, PTPRO, PTPRS, PVR, PXYLP1, PYCARD, PYGL, RAB13, RAB20, RAB4B, RAB7B, RAC2, RACGAP1, RAD51, RAD51AP1, RAD54L, RALGPS2, RAP1B, RAP1GAP2, RASAL1, RASGEF1B, RASGRF1, RASSF2, RASSF4, RASSF6, RAVER2, RBKS, RBM44, RBM4B, RCBTB2, RCC1, RDH11, REC114, RECQL4, REL, RELB, REPS1, RESF1, RETN, REXO5, RFC2, RFC3, RFC5, RFTN1, RFWD3, RFX2, RGL1, RGS14, RGS16, RGS2, RGS3, RGSL1, RHBDF2, RHOB, RHOQ, RIGI, RILPL2, RIMS2, RIN3, RLN2, RNASEH2C, RNASEL, RND1, RND3, RNF122, RNF125, RNF135, RNF144B, RNF145, RNF213, RPL22L1, RPS6KL1, RRAS, RRM2, RSAD2, RTKN2, RTN2, RTP4, RUBCNL, RUNX2, RYBP, S100A12, S100A2, S100A8, S1PR1, SAA1, SACK1D, SAMD9L, SAMSN1, SASH3, SASS6, SAXO6, SBNO2, SCG3, SCRN2, SDC2, SDC4, SDF2L1, SEC24A, SELENOP, SELPLG, SEMA3C, SEMA4A, SEMA4B, SEMA4F, SEMA6A, SEPTIN5, SERPINA1, SERPINB10, SERPINB2, SERPING1, SERTAD1, SESN1, SFMBT2, SFR1, SGK1, SGO1, SGPL1, SH2D4A, SH3PXD2B, SHANK1, SHCBP1, SHISA2, SHMT1, SIGIRR, SIGLEC15, SKP2, SLAMF1, SLAMF7, SLAMF8, SLAMF9, SLBP, SLC11A2, SLC16A10, SLC16A5, SLC18B1, SLC1A2, SLC1A3, SLC1A4, SLC22A23, SLC26A11, SLC27A6, SLC2A1, SLC2A3, SLC2A6, SLC2A9, SLC35B4, SLC37A2, SLC39A14, SLC40A1, SLC43A2, SLC44A2, SLC49A3, SLC4A7, SLC4A8, SLC7A8, SLCO2A1, SLCO2B1, SLCO4A1, SMAD3, SMAGP, SMAP2, SMC1A, SMC2, SMC4, SMIM3, SMPD1, SMPDL3A, SMTN, SNCG, SNN, SNTB1, SNTB2, SNX20, SNX24, SNX32, SNX9, SOCS1, SOD2, SORBS3, SORL1, SOX8, SPACA6, SPAG5, SPAG6, SPARCL1, SPC24, SPECC1, SPI1, SPIC, SPIN4, SPINT1, SPNS3, SPP1, SPP2, SPTB, SPTBN1, SPTBN4, SQLE, SRGAP3, SRGN, SSBP2, SSX2IP, ST14, ST18, ST3GAL2, ST3GAL6, ST6GALNAC4, ST6GALNAC6, STAG3, STAT3, STBD1, STEAP3, STEAP4, STIL, STMN1, SUCNR1, SULF2, SUV39H1, SYK, SYNDIG1, SYNE2, SYNJ2, SYNM, SYT17, TACC2, TAF2, TAGAP, TANC2, TANK, TBC1D2, TBC1D30, TCEA3, TCF19, TCN2, TCP11L2, TDRD7, TEAD4, TEC, TENM4, TEP1, TFAP4, TFEC, TGFB1, TGFBI, THBD, THBS1, THEMIS2, THRB, THSD4, TICRR, TIFAB, TIMM8A, TIMP1, TIPE3, TK1, TLE1, TLE2, TLL1, TLL2, TLNRD1, TLR3, TM4SF20, TM6SF1, TM7SF2, TM9SF4, TMC6, TMC8, TMCC3, TMEM106C, TMEM134, TMEM150B, TMEM151B, TMEM163, TMEM176A, TMEM176B, TMEM236, TMEM26, TMEM37, TMEM40, TMEM51, TMEM63B, TMEM71, TMEM86A, TMPO, TMT1A, TMTC4, TNF, TNFAIP3, TNFAIP6, TNFRSF13B, TNFRSF1B, TNFRSF25, TNFRSF8, TNFSF13B, TNFSF15, TNFSF9, TNIP1, TNIP2, TNIP3, TNS1, TNS3, TONSL, TOP2A, TP53INP2, TPBG, TPM4, TPST2, TPX2, TRAF3IP2, TRAF4, TRAIP, TRAPPC14, TREM1, TREM2, TRIB1, TRIB3, TRIM22, TRIM25, TRIM36, TRIM59, TRIM71, TRIM72, TRIP10, TRIP13, TROAP, TSC22D2, TSC22D3, TSHZ3, TSPAN13, TSPAN18, TSPAN4, TSPAN7, TSPAN9, TSSK3, TTC23, TTC7A, TTK, TUBA1A, TUBA4A, TUBB, TXNDC16, TXNIP, TYMS, UBE2C, UBE2F, UBE2H, UBE2T, UCP2, UGCG, UHRF1, UNC5A, UNC93B1, UNG, UPB1, VAMP1, VASH1, VASP, VAT1, VAV1, VDR, VGF, VMO1, VRK1, VSIG10, VSIG4, VSIR, VWA5B2, VWF, WASF2, WDHD1, WDR27, WDR6, WDR62, WDR76, WEE1, WRN, WWC2, XAF1, XDH, XG, YEATS4, YPEL1, ZBTB47, ZBTB8A, ZC3H12A, ZC3HAV1, ZEB2, ZFAND4, ZFHX4, ZFP36, ZFP36L2, ZFP69B, ZHX2, ZMAT3, ZNF219, ZNF296, ZNF367, ZNF395, ZNF473, ZNF532, ZNF575, ZNF697, ZSWIM4, ZWINT
